Gene lists read by software from the paper's tables and supplementary files (Rummagene). Names were converted to human gene symbols, whatever the organism studied; row order is not kept.

Genes (194): ADAM32, ADORA2A, AGPAT3, AMBRA1, AMZ1, ANKRD11, ANKRD37, ANO9, AQP5, ARAP2, ARHGEF28, ARPP21, ASCL2, ATIC, AUNIP, BHLHA9, BICC1, C1orf35, C20orf141, CALY, CAVIN2, CCDC144A, CCDC83, CCK, CD22, CD5, CD6, CD8A, CDKL5, CEP135, CFAP161, CFAP46, CHCHD2, CHL1, CHST1, CIMIP2C, CLCN4, CLDN15, CLEC2B, CLIP4, CLPTM1, COL22A1, COL7A1, COX16, COX7A1, CREG2, CRHBP, CTSF, CXXC5, DPP6, DUSP9, DZIP3, ELFN1, ELMO1, EMC4, FAM135B, FAM228A, FAM43A, FGFR1OP2, FOXR1, FRMD4B, FUNDC1, GBP4, GIMAP2, GIMAP7, GJC2, GMEB2, GPRC5B, GSTM5, GZMA, HLA-DRB1, HPS3, HTR2C, IFT38, IL12RB2, IL1RAPL1, IL1RAPL2, IL7, IQSEC2, IZUMO1, JAK1, KANK4, KLHDC7B, KLRG1, LEP, LHX8, LINGO3, LOX, LRRC14B, LYPD5, MAFK, MAGEE2, MAN1A1, MAPK12, MCF2, MCF2L, MEI1, MGMT, MOB3C, MR1, MYF5, MYLK4, MYOM2, NKAPL, NMNAT3, NRK, OR7G3, OSM, PACSIN1, PCDHB12, PCDHB3, PCDHB4, PCDHB6, PCDHB7, PCDHB8, PDE4C, PDE7B, PFN3, PGLYRP1, PIK3R5, PIWIL1, PLD6, PLEKHF1, PLP2, PON3, PRR14, PRR23C, PRSS50, RAB7A, RAB9A, RAET1L, RAI1, RASGEF1C, RBFOX3, RBM43, RENBP, RFFL, RPH3AL, RPS4X, RSAD2, RTP4, S1PR4, SDHAF1, SDR42E1, SEMA6A, SH3TC1, SLAMF1, SLC10A5, SLC25A2, SLC2A14, SMPD3, ST8SIA6, STAT5A, STK17B, SYCP1, SYTL3, TAFA5, TAGLN2, TAOK3, TCEAL6, TCEANC, TCERG1L, TEF, TESPA1, TLR3, TMEM132C, TMEM140, TMEM263, TMEM63A, TMIGD1, TNS1, TPST1, TRIM40, TTLL10, UBL4A, UNC45A, VPS37B, WBP2NL, WFDC1, ZFP3, ZNF177, ZNF232, ZNF257, ZNF283, ZNF445, ZNF492, ZNF572, ZNF625, ZNF668, ZNF709, ZNF727, ZNF839, ZNF846, ZNF98
Column: 13148_2019_617_MOESM5_ESM.xlsx-50_Hypermethylated-Unnamed_1
Caption: we analyzed differential DNAm between iHPCs and primary CD34+ cells from umbilical cord blood (**5**)  Table S2. Differentially methylated CpGs in iPSC-derived HPCs versus CD34+ cells. Promoter-associated CpG sites that are either hypermethylated (659 CpG sites) or hypomethylated (587 CpG sites; delta mean β value > 0.5 or < − 0.5) in iHPCs compared to human cord blood-derived CD34+ cells (GSE40799) with related genes, gene groups, association to CpG islands, and mean β values of the cell types. (XLSX 91 kb)

Genes (80): ANKRD11, ARHGAP27, AUNIP, BMI1, BMPR1A, CDC42EP3, CDIP1, CDX1, CER1, CFAP161, CHL1, CHST1, CLPTM1, COL22A1, COL7A1, CPLX2, CTTNBP2NL, CYP27B1, DHX32, EFCAB8, EXOC3L2, F11, FAM135B, FAR2, FOXN3, GIMAP4, GNG7, HOXB1, HOXB2, HOXB3, IQSEC1, JAKMIP2, KIF3C, LARP1, LEFTY1, LLGL1, LRRC2, MACROH2A1, MGAT4C, MTA3, NANOG, NLGN1, NRN1L, NTMT2, OR2H1, OSBPL6, PIGZ, PKP3, PON3, POU5F1, PTGDR, PTGFRN, RAB25, RBBP8NL, SFRP2, SGMS1, SGMS2, SH3BP4, SLC51A, SMCO4, SNCAIP, SOX15, SOX5, SPATS2, SVEP1, TMEM220, TNS3, TRERF1, UGT3A1, VRTN, VSIG2, ZFHX3, ZFP42, ZMIZ1, ZNF106, ZNF202, ZNF281, ZNF532, ZNF589, ZNF775
Column: 13148_2019_617_MOESM3_ESM.xlsx-50_Hypermethylated-Unnamed_1
Caption: impact on gene expression (Additional file 2: Fig. S2a). Two hundred twenty hypermethylated and 149**3**  Table S1. Differentially methylated CpGs in iPSC-derived HPCs versus iPSCs. Promoter-associated CpG sites that are either hypermethylated (220 CpG sites) or hypomethylated (1493 CpG sites; delta mean β value > 0.5 or < − 0.5) in iHPCs d20 compared to iPSCs (GSE37066) with related genes, gene groups, association to CpG islands, and mean β values of the cell types. (XLSX 119 kb)

Paper: PMC6360658
